Gene lists read by software from the paper's tables and supplementary files (Rummagene). Names were converted to human gene symbols, whatever the organism studied; row order is not kept.

Genes (11): DUSP7 DUSP1 DUSP8 DUSP4 DUSP14 DUSP9 DUSP2 DUSP6 DUSP5 DUSP16 DUSP10
Column: v1.xml-Table_1-Protein

Genes (11): DUSP15 DUSP29 DUSP11 DUSP21 DUSP12 DUSP3 DUSP28 DUSP19 DUSP18 DUSP26 DUSP22
Column: v1.xml-Table_2-Protein

Paper: PMC13577060
